Paper: PMC8567335
Gene lists read by software from the paper's tables and supplementary files (Rummagene). Names were converted to human gene symbols, whatever the organism studied; row order is not kept.

Column: NIHMS1636148-supplement-SuppTables.xlsx-6_Structural_Variants-Unnamed_14
Caption: the false negative and false positive reads are much lower than the true positives (**Supplementary Table 1**)
Genes (34): ABRAXAS1 DICER1 EGLN1 RINT1 RB1 NBN XRCC2 STK11 RUNX1 EGFR MSH3 BRCA1 RAD51C BMPR1A EXT1 DIS3L2 CHEK2 KIF1B MET CDC73 BRIP1 FANCA NF1 TERT RECQL4 FANCI MUTYH ALK RTEL1 MLH3 PALLD MSH6 CTNNA1 FANCD2
